Paper: PMC7877851
Gene lists read by software from the paper's tables and supplementary files (Rummagene). Names were converted to human gene symbols, whatever the organism studied; row order is not kept.

Column: CTS-14-288-s006.docx-0-Gene_Name
Caption: Connect real time PCR detection system (Bio‐Rad). Primer sequence details are provided in Table **S1**  Table S1‐S2  Click here for additional data file
Genes (8): CCL2, GAPDH, GLRX5, IL17A, IL17F, IL6, MMP9, VDR
